Paper: PMC7468443 (part 4 of 6)
Gene lists read by software from the paper's tables and supplementary files (Rummagene). Names were converted to human gene symbols, whatever the organism studied; row order is not kept.

Column: Data_Sheet_8.xlsx-27AC_POL6H_vs_POL2H-Unnamed_10
Caption: and stimulated AM, 1,097 between treatments type and 2,249 between timepoints (Table 3 and **Supplementary File S8**)  Click here for additional data file
Genes (1050): CYRIB REEP2 NSD3 MTHFD1 FOXO3 HRH1 OLR1 RNASEH2A NRP2 POGLUT3 INTS13 NAGK FKBP5 SDE2 HECTD4 CTDSPL2 DNM1L CCDC91 IL31RA SCARB2 STAC2 BCL6 RESF1 ZC3HAV1L FIGNL1 TTC7A SLFN11 LYRM7 PFKFB3 GPATCH4 RCSD1 SH3BGRL2 VNN2 RGS18 EGFR GARIN4 PEX11G STXBP1 CEP68 PLA1A EPHB4 PHLPP2 CUL1 AMHR2 EMILIN2 RACGAP1 CYP8B1 MMS22L LYST PLCB1 TMEM26 CYTH1 MRPL24 MUTYH SH2B2 IL4R ZFP1 ITPR2 FGR BAG2 FGD2 SMAD9 MARCKS FOXN2 ACBD6 GAB3 ID2 DEDD COLEC12 IRS1 MINDY2 SYDE2 ZC3H3 WASHC5 PHF20 PPP1R1C NCK1 SLC25A28 PUM2 CCBE1 THBS2 FOXS1 SLC48A1 ACKR4 MBNL1 RGS1 ITGB1 TNRC6A TECTB NBDY GPR65 PSMD10 TNIP1 DYRK1B ARL4C KRT39 ZNF644 ANKS3 SNX3 RBM47 SPIN1 BRAF RAPGEF5 NUPR1 TPRG1 LRRC8C RASA1 TES SLC17A5 ORC2 CCDC3 BRI3 ICA1 TMEM242 CCNY USP24 PRKACB LGALSL SLC4A9 IRF5 SRSF11 SLC66A2 SEPTIN7 CREBL2 TCIM CRYBG3 CYTH4 MKNK2 FAM114A1 NOL11 HAVCR2 LRFN1 PARP11 NCOR2 MGST1 USP18 THEMIS2 PLEKHF1 DEPDC1B ADRB2 TXNRD1 S100A2 STARD3NL FABP7 KCNQ4 CEBPE PLCL2 DOK1 RUNX1 SYP SAMHD1 GALNT2 GAB2 CDH24 WDR18 IL6 ARL11 KIF22 BZW2 VCPKMT NOL4L BLM MYO5C DHX15 RHPN2 VPS8 PDLIM7 LOXL3 IPCEF1 SLC25A12 DCPS ABR SDR42E1 DDX3X SLC16A7 HDAC6 PEAK1 CD180 ENTPD1 DEF6 ZCCHC24 APP KRR1 MEX3C APPL2 GALNT5 ETS1 ADORA3 NUDT9 TBC1D30 NOPCHAP1 RARA DHX58 SLC2A12 ATAD5 NEURL3 DPP3 NEBL PGM2L1 YWHAQ DUSP4 TAOK3 MBD2 LPP IL15 CREB3L2 NEUROD1 UBXN8 ABL2 SSR3 CREB5 E2F8 GPATCH11 HCK AMMECR1 MTG2 CAP1 AGFG1 CAMTA1 BIN3 TAPBP CDS1 PIK3R6 LRRFIP2 KMT2E IFIT1 CEP44 EML2 ELF1 BMAL2 DCBLD1 WARS1 SMAP2 ASRGL1 C19orf67 CYTIP NYAP2 TNFSF18 P2RY14 ARHGAP23 GFOD1 CFAP161 DEGS1 GRK5 SPIDR ACER2 INTS6L SAMTOR SLAMF8 FYB1 LAP3 C5orf24 PLEKHO1 UNC13B BCL2A1 TDRD7 COG6 OPA1 VCAN ATAD2B TBPL1 PLA2G4A CYP1B1 ZCCHC7 ARHGAP10 EPG5 AZI2 CLP1 SLA SETD3 CD80 IFI44L TVP23A RIGI ZBTB7B DLGAP4 PTPN12 ARHGEF4 CCDC88A KAT6A ARL6IP1 TDG DAAM1 MITF COA6 IER5L PFDN1 GTF2I BMP2K TMEM114 PANX1 APOA1 CD99 LIN9 CAST SPMIP7 BIN1 NFIL3 CHMP4B NAPEPLD LIPA MBOAT1 SULF1 RASGEF1B HTR2B PPTC7 GPNMB SLC45A1 PPP2CA CHRM3 HES4 FBP1 MOSPD2 GPR180 TARS2 C1RL ISG20 ZFYVE26 CUL2 EPC2 ADAP2 GSN C11orf87 PDSS1 GNG2 DUSP22 TMEM134 ACBD3 INPP5D PCBP1 PLEKHM1 COQ8A RASSF3 THADA PRDM1 LMAN2L RIBC2 PLEKHM3 TFEC STK4 ABCB9 VASH1 BTAF1 TRIP12 WDR26 SHH MASTL CTSB CD244 TBC1D2B KLHDC10 WWC3 GCA SLC36A4 ZCWPW1 FOXRED1 HNRNPH3 SDC3 CCL11 TOB1 IKZF1 BTG1 SLC6A9 TRIB1 KLHDC8A BZW1 ELF2 TAMALIN UBE2D4 STX11 BATF3 MTMR2 IFNA1 ITPRID2 RGS4 IZUMO1R SNX32 MNDA ATG5 GNS TBC1D7 CREB3L1 DOCK10 GHR VPS13C PIK3CA TET2 HNRNPC NCOA3 PNRC1 JAK2 NRIP1 GPCPD1 KAT6B JARID2 BBX MACF1 NCK2 MCL1 ATG4A PABPC1 ADIPOR2 PIK3R1 GPR171 AMBRA1 ATP6V1C1 JCAD SEC31B CDC14A PRDM4 KMT2C PITPNA ARID1A MRRF ENPP1 MFF HSPB9 NHSL1 SLC8A1 ENPP4 CHCHD5 SVIL QTMAN PSTPIP2 WASHC4 ITGA2B IFIH1 AMBN TCAF1 ANXA4 PDK1 FEM1C HSPG2 ATP2A2 AMOT TRANK1 NOAZFP TTC13 PTPN23 PTK7 ATP2B4 ZNF618 FLT1 MRTFB POLK LITAF PVRIG SCAMP1 TNFSF10 GPRC5A XXYLT1 LGMN SRGAP1 AQP9 SLC7A6 GALK2 CA10 PPBP IRF1 SOS1 LDAH SEMA6A CD200R1 DDX60 UGCG NHLRC2 PRKD3 IFIT2 CXCR4 ZNF280B PAG1 CENPN MED13L ELL2 PISD KDM7A SLC30A1 BNIP5 MYO7B NTN4 AFF1 RGS5 FLI1 TRAF3 PRKAR1A XKR8 TNF HEATR5B SYNJ1 ADIPOQ ZC3H12A RPS26 AKAP7 POC1B ANKS1A ASIP FYN MANEA IKZF2 KMO PLPP5 SYNE2 C2CD5 TMA16 TMCC1 FAM81A RELCH CAT LIPI TNFSF13B RALA STAT1 AUTS2 SMAD1 UBASH3B CTBP2 TIPARP YWHAZ USP9X AGPS CDK14 NSRP1 ANPEP MRPS10 CCNB2 CHD1 SLC35F6 MAPK14 KSR1 PJA2 GNB1 PAK1 PLAC8 HERC1 IWS1 TAL1 SLC30A7 MTURN NFE2L2 IGF2BP2 TASL CFAP74 LTA CYLD MAP3K5 MLX A4GALT GARRE1 SDHB FABP5 CRTC3 PIK3C2A SLC12A6 SLA2 TYROBP GPR31 PALMD IL2RA LRRC74A FGL2 HBP1 PHC3 ASCC2 SLC43A2 PLXDC2 PTK2B SLC35A3 RNF13 DTX3L MX2 TMOD3 TXNIP GNA13 MAP4K4 DNAJB12 RHOD CHRNB4 NFKB1 PIK3CD KLRF1 PAPLN IL12RB1 MRTFA ATP23 MPDZ SLC71A2 PLAAT3 FBXO42 BLVRA HECA PLEKHA4 MAPK13 FOS TMEM243 OSR1 SNX16 ICAM3 GNA14 BCLAF1 HMMR GOLGA5 CCR2 RANBP9 MC4R TANK NPL ATP13A3 HJV WLS ZSWIM6 PPP4R1 DENND3 MBNL3 LRIG3 ITIH6 RBPJ CADPS2 PPP2R3C MICAL2 PTPRJ TLK2 SP110 INSIG1 MRNIP RIN3 ZFAND3 POP1 SEMA4D EFNA5 RALGPS1 ALCAM DICER1 ATP6V0D1 CENPU SLCO1A2 ATP8B4 CABYR RAB10 PDE3B TRIM14 PEX3 CALHM6 KDM1A SEC24A ECM1 CEPT1 F3 DCAF12 PDK3 RBM19 RAB31 DNAH5 TECR FAM135A BRWD1 RHEBL1 RGS13 PRPF40A ATL3 KDM2B TMEM229B ETV3 TRIM24 SEPTIN9 CLCA1 SLX4IP ATF5 LRP1 TIAM1 GMEB1 PTP4A2 ZFP90 DCLK2 CD163 IGF1 ADCY7 FNDC3B GLUL TAOK1 MYLK HK2 BLNK MED9 ITGA4 SMG7 SBNO2 STPG1 USP14 OXR1 TAFA2 RGS22 CPQ RPS6KA1 PLCL1 PTGIR TBX21 FARS2 FAM177A1 DENND4C DYRK1A CD47 STK38L PBLD PARP8 C3orf38 PSMA6 DAPK1 MVD TTLL4 DISC1 ZMIZ1 ARHGEF2 SOCS1 EXOC6B SMIM10L1 ZNF503 RHOT1 DAD1 LAT2 RHOH LMNTD1 CASP1 CAPZA2 MAPKAP1 PLEKHF2 USP15 STAT3 FBXO3 STAT5B CAPZB ETNK1 NREP IGF2BP3 MPPE1 TNFRSF11A EHF STOM CTSD PTPRC HDHD5 CTNNBL1 ARHGAP35 SOS2 METTL9 EDN1 KLF6 ARAP2 BTG2 MAX SMC1A KLHL29 PPM1H ITGB8 OAS2 TCEANC2 TSKU ATP13A2 PPP2R1B ATP2B1 IL27RA DIPK1A UST CKAP2 CYB5B CNR2 SULT1C4 PTPRB TEC OSBPL8 SMAD7 AGBL2 EZR PERP CEBPD C12orf57 PHTF2 IPO9 CHSY1 NUBP1 PGRMC2 CLHC1 VAPB GK5 IL10RB SCD C2 CHKA ITGA5 TIPRL TBC1D5 GPRIN3 LRIG2 GLIS3 SLC6A15 MACIR PELI1 DPH3 ADGRL2 WDFY3 THRB CLEC3B SAMD4A RAB4A MGAT3 MKRN1 KCMF1 CKAP2L DEUP1 HLCS FBXL14 TUBA3D SFMBT1 RNF4 ZNF516 CCNL1 ZC3HAV1 HGF SEMA4A MAFB CD86 MAP3K9 LRRK1 MFHAS1 KLHDC2 ENTPD5 LYN QKI ABTB2 LRRK2 KCNJ1 OR2K2 SNAP23 ZNF710 ANXA7 EMC8 STAM TM4SF20 SORL1 CUX1 CH25H RNF152 DRC9 SUSD1 CHST2 PYGL MYBPC2 TAB3 MBP ARHGEF10L IL6R ADAM9 KLF9 DERL1 ZBTB32 TBL1XR1 CALM1 SMARCA2 TNFAIP3 CFAP52 LCORL NEDD9 TXLNB ITGAL ARHGAP5 TBC1D9 CCR1 BPTF CIITA MYO1G CLVS1 ELMO1 IBTK SGK1 HIVEP1 GOT1 SLC44A2 SIRPB2 TSTD1 CLIC4 SLC41A2 TK2 ANKRD46 NCOA2 PBX3 PSMF1 NT5C2 ASS1 TTLL9 ABCA1 GGH RNF135 YME1L1 LTBR TMEM59 PIK3R4 ZDHHC5 KANK1 PHF23 MPZL1 COL4A2 EGLN3 STAG2 TUT4 RIN2 HERC5 C21orf91 SREBF1 CHD7 TSPAN14 ATP6V0A4 GUCD1 DNAJC1 CRADD MICOS13 RCBTB2 RSAD2 H2AZ2 WDR89 MRPS33 ECI2 ADCK1 SLC22A23 TCF7L2 SIGIRR WDFY2 CARD19 CORO1A DNAJC13 HS1BP3 RPIA UNG ETFRF1 SLC18A1 PRKAA1 YPEL2 LMO4 GPR173 ADD3 SERPINE3 SRBD1 RAP1GAP2 JADE2 SUSD3 CUBN RGL1 SLC27A1 LYL1 SPTLC2 VAT1 GNAQ NMT2 MX1 TYW3 ITIH5 CARMIL1 RDH13 FGGY FURIN HOOK1 KYNU A4GNT TENT5A STN1 STOX2 IL16 KDSR KLHL2 SRSF5 PARP14 UNC93B1 TAPT1 RASGRP3 ZNF658 ARID5B FBXL20 PNPLA8 TMEM154 AOPEP TGFBR2 SPRED1 ATG7 MAMDC4 HMG20A HERC6 NUP62 IL1RAP XPA SLC31A2 MYO5A VPS37B RB1 C11orf52 SPON2 ARSA PLAU ABHD2 NR3C2 LRRC19 COLQ ACKR2 TESK2 RNF169 PPARG SERPING1 C2orf42 RUBCN SGMS2 HNMT SRP19 PDPK1 PREX1 GATAD2A TNFAIP8 PRKRIP1 HACD2 LCOR HSPA12A MAPT USP47 MSGN1 HAO1 EXTL3 FTSJ3 SLC60A2 PRR16 KDM6B HRH4 RNF125 ZFP36L2 MYOF SOX15 MYPN OPA3 HMGCR ACTL6A CHST13 MINK1 ANKRD44 LPIN2 ZNF300 FAM89A ZBTB18 LTA4H ASXL1 MIER1 ENTPD7 ATF7IP SLC27A6 RAPGEF1 DNAJA1

Column: Data_Sheet_8.xlsx-4M3_LPS2H_vs_C2H-Unnamed_10
Caption: and stimulated AM, 1,097 between treatments type and 2,249 between timepoints (Table 3 and **Supplementary File S8**)  Click here for additional data file
Genes (28): BHLHE22 CCL3L1 CCL4 DPYSL3 ZFC3H1 IL23R EMX2 ITM2A PAN2 MECOM NHLRC3 DUSP16 RBM26 RAPGEF2 GPR84 TES CD80 DENND1A HABP2 USH1C PTPN23 LTA INSM1 DYRK2 FOXP4 BCL7B CETN3 ELAC2

Column: Data_Sheet_8.xlsx-4M3_POL2H_vs_C2H-Unnamed_10
Caption: and stimulated AM, 1,097 between treatments type and 2,249 between timepoints (Table 3 and **Supplementary File S8**)  Click here for additional data file
Genes (27): P2RY14 CMSS1 ELAC2 MT-CO3 EMX2 PTPN23 SLC36A4 NEUROD1 IFIH1 HERC5 FOXP4 MT-ND6 CLVS1 RBM26 DPYSL3 CD80 IL27 TES SAMHD1 NOL4L STAG2 RIGI DYRK2 IL23R ANKRD22 CCL4 RAPGEF2

Column: Data_Sheet_8.xlsx-4M3_LPS6H_vs_C6H-Unnamed_10
Caption: and stimulated AM, 1,097 between treatments type and 2,249 between timepoints (Table 3 and **Supplementary File S8**)  Click here for additional data file
Genes (55): CXCL2 STX11 TES NUPR1 DLGAP4 NFKBIZ IL7R CASP10 NOL4L HERC5 SLAMF7 MNDA PLA2G2D NCOA7 AGPAT5 PIK3AP1 NISCH SLC36A4 TRAF1 IRAK2 ASAP3 IL23R ABCC1 DCP1B PEAK1 RAPGEF2 DMXL2 IRF2 PI4K2B CXCL8 CSF3 SLC13A3 IL7 VGLL4 EXOC3L4 AHI1 RELL1 IDO1 PTPN23 CD72 PAN2 ANKRD22 OASL TNFSF10 PLAC8 IFIT2 C1R IKBKE SLC2A6 DNAH8 PTPN13 ID3 NEUROD1 RIGI RUBCN

Column: Data_Sheet_8.xlsx-4M3_POL6H_vs_C6H-Unnamed_10
Caption: and stimulated AM, 1,097 between treatments type and 2,249 between timepoints (Table 3 and **Supplementary File S8**)  Click here for additional data file
Genes (60): PDE1C SLC2A6 CD2 S100A2 STX11 SIGLEC1 RIGI CLVS1 BHLHE22 MECOM ARHGAP17 FHIP2A NCOA7 NUPR1 USP8 ADGRG6 TES PTK2B OXR1 IL23R LRRTM3 C1R ASAP3 KCNJ8 HERC1 IDO1 DIPK2B ANKRD22 NOL4L DLGAP4 IFIT5 RAPGEF2 PTPN23 GRIK2 NEUROD1 ETV1 DCP1B PTPN13 OASL LRRK2 SAMHD1 NEK2 AHI1 OSBPL9 MNDA MTURN VGLL4 DNAH8 TTI1 IL7R CXCL10 FIRRM IFIT2 PNPLA3 TNFSF10 PEAK1 ETV3 CHRNB4 PLAC8 PARP11

Column: Data_Sheet_8.xlsx-4M3_POL6H_vs_LPS6H-Unnamed_10
Caption: and stimulated AM, 1,097 between treatments type and 2,249 between timepoints (Table 3 and **Supplementary File S8**)  Click here for additional data file
Genes (15): IL7 TNIP3 CSF3 EBI3 AUTS2 BHLHE22 LRRTM3 FIRRM MECOM GRIK2 CHRNB4 KRTAP13-3 EXOC3L4 PAN2 TTI1

Column: Data_Sheet_8.xlsx-4M3_LPS6H_vs_LPS2H-Unnamed_10
Caption: and stimulated AM, 1,097 between treatments type and 2,249 between timepoints (Table 3 and **Supplementary File S8**)  Click here for additional data file
Genes (36): AP1S3 NCOA7 DNAH5 EBI3 PEAK1 RUBCN GRIK2 POU2F2 KRTAP13-3 LRRTM3 SETX AGPAT5 TTI1 IL7R PIK3C2A BHLHE22 TNFSF10 C1R BCL2L14 DHX58 PI4K2B DCP1B VGLL4 CSF3 MECOM DNAH8 NISCH EXOC3L4 MAX PLA2G2D IDO1 CFAP36 NUPR1 ABCC1 SLC2A6 IRF2

Column: Data_Sheet_8.xlsx-4M3_POL6H_vs_POL2H-Unnamed_10
Caption: and stimulated AM, 1,097 between treatments type and 2,249 between timepoints (Table 3 and **Supplementary File S8**)  Click here for additional data file
Genes (16): OASL FGF21 DNAH8 ARHGAP17 COQ2 C1R DCP1B RIGI IDO1 ADGRG6 SLC2A6 PEAK1 CMSS1 USP8 NUPR1 IL7R

Column: Table_5.XLSX-Sheet1-Supplementary_table_5_KEGG_pathways_summary_of_DEG_of_alveolar_macrophages_after_stimuli_that_showed_increase_of_the_level_of_enrichment_of_H3K27ac_at_promotor_regions
Caption: NOD-like receptor signaling pathway, JAK-STAT signaling pathway, IL-17 signaling pathway, Th17 differentiation, among others (**Supplementary Table S5**)  Click here for additional data file
Genes (52): MAPK14 DHX58 TIRAP IL4R TRAF1 IL27 BCL2A1 PML TRIM25 PPP3CC RIGI TXNIP FOSL1 IRF7 JAK2 NOD2 IL1A CCL3L1 TNF IL7R MAP3K8 PANX1 IFNLR1 EDN1 CFLAR PIK3CD RSAD2 ADAR IL10RB LTA NFKB1 STAT5A IRF1 SOCS1 TNFAIP3 CD80 IL6R TNFSF13B CXCL2 IL27RA FASLG CXCL10 TRAF3 TNFSF10 OAS2 NFKB2 CCL5 MLKL CD40 MX1 CXCL8 IFIH1

Column: Data_Sheet_2.xlsx-DEG_2h_LPS-Unnamed_7
Caption: we identified 5,760 genes that were differentially expressed (DE) between non-stimulated and stimulated AM (**Supplementary File S2**)  Click here for additional data file
Genes (827): UBTF TIPE1 ACER2 TRIM21 ATP2A2 FSCN1 EGR1 PNRC2 GPR146 ZNF524 PTGS1 PTGER4 HLTF ZNF599 RBFA ARHGAP9 CCL11 IL18 FOXJ2 LTB4R SMOX PTGES3L PNRC1 IKBKE IRF4 ACKR2 IL4R TMEM88 CYP1A1 GPR132 SLC19A2 CCR5 SLC48A1 ABHD10 BICRAL PDP2 ZNF322 ZNF648 CCDC85B KIF7 AASDHPPT ZNF514 RB1CC1 PRMT6 F3 UGCG ZDHHC7 USP54 DUSP2 CENPC TNFSF15 ADAMTS1 METTL4 SLC12A5 TBK1 MASTL IRAK2 TLL2 SOCS3 DUSP4 OLR1 CYP4F22 TRIM14 RASL10B FOSB PIK3R5 IL27 IL7 JPT1 MNT LIF CCL3L1 ZNF10 ARL4C WDR74 PISD TIMM21 FAM120B HES4 KLHL42 SHPRH EREG PRRT4 CSRNP1 ZNF140 RBM47 TOPORS HS6ST1 SNX10 RHPN2 IGF2BP3 NFKBIZ LRRC25 NUP98 ITPRID2 NECAP1 CCDC14 KLF11 CHIC2 TNF SMARCAD1 NEURL4 ADAT3 NOS2 CD69 MAP3K8 ICAM5 PPP1R15A DUSP6 MTNR1B CD48 SLC12A9 GCH1 PRDM1 SLC25A19 IFIT1 EFNB1 THAP3 ZNF697 CSF2 MFSD2A TRIM59 ORC5 DSTYK PPP1R37 SMAD7 IL6 B4GALT5 PAWR MTMR1 BCL3 ZNF768 FAM177A1 ZNF584 CILK1 KLHDC3 KLHL22 SHQ1 DHX34 EBI3 NR2E1 CALCRL ZNF449 PLAUR ZBTB14 COG3 TOP1 IRF2BP2 IL2RA USF1 KLF5 IFIH1 JUNB SLAMF7 FPGT IL1B TRIM32 SH2B1 DDX3X SERPINB2 SUV39H1 ACOD1 SLC11A2 GPR160 PHF13 RNF39 MIEF2 DUSP7 C1orf74 AARD DDX5 MMP2 PALB2 PLXNA1 ZNF461 SNX33 DMXL2 SNAP23 ARL5B SKIL MTCP1 THNSL1 P2RY14 RHOH STOM ZNF282 KCTD12 PIMREG MARCHF3 ZNF32 FFAR2 PAQR8 CNPPD1 SNX21 OSBPL7 PDE4B SLC26A9 SLC39A10 ABCC5 SMARCA5 STARD3NL STARD8 DCUN1D3 NOL4L TMEM186 ETS2 PIM2 NR2F6 MON1A TRIM65 ZMYND15 MAGEF1 CASP10 EXTL3 NINJ1 NAIF1 IFRD1 ZNF703 BORCS6 RC3H2 CXCL10 ZNF649 SLC1A2 ZCWPW1 ZNF710 PAPSS2 TMEM54 GATAD1 NAMPT TFCP2 PANX1 CHKA RASSF7 PTAFR RNF152 MAFF LITAF SGMS2 CCRL2 NDEL1 PCMTD2 FMNL3 DTX4 KIAA0232 PGLYRP2 HYLS1 CDC7 TPRN CD72 CACNA1A CASP9 DFFB GPR171 BRD3 RAB21 ALDH1B1 ATE1 PTGIR USP37 SPSB2 GPCPD1 DYRK2 CCL20 RHOBTB1 PIM1 IDO1 GVQW3 PPEF2 ELL IL6ST SUSD6 CDK17 IRAK3 SLC16A6 C2CD2 PARP8 ZNF638 SH2D1B LYSMD1 MAST3 BIRC3 MLKL TLR2 SPINK9 LIPG ZNFX1 PARS2 STARD7 MOB3C ZFP64 SYN1 ABCA1 NUP43 ILDR1 PIK3AP1 DHX58 DNAJC16 TIGD5 SOD2 TMPPE MTRFR TNFSF11 TMEM86A TGIF2 DNMBP DGCR8 TMEM102 SWSAP1 ZC3H12C ELL2 ETV3 PPP1R3D TLNRD1 SLC36A4 GPR19 DESI2 CALHM2 RGS1 TNFSF8 NADK ODC1 ADORA2A RNF222 PTGER2 IL10RA AREG PLA2G2D COA4 HPS6 CNOT9 IRF8 CFAP184 STK17B C19orf47 ZNF688 ACTB PGAP4 HEATR9 RASSF2 NLRP3 SEMA4G GPR65 PLAGL2 ARL11 ING2 TIPIN CTNNA1 NFKBIA RNF135 ICAM1 CALD1 TNFAIP8 C19orf44 NFE2L2 FRMD6 EDN1 LONRF1 MOCOS CLCF1 PMP22 ITPKB CREB5 TEC BTG2 ARG2 COX19 PORCN NRP2 PALM2AKAP2 NOD2 RREB1 IRF1 CEP97 ZSCAN16 DDI2 FANCF IER5 DYRK3 FOSL1 RNF19A TCEANC2 DUSP8 CDKN1A VASH1 XKR8 PCNA NFKB2 IFNLR1 IL10 FGL2 MAP3K11 ZBED5 SLC35A5 TNIP3 MCOLN2 SIRT1 LMBR1L BCL2A1 TRIM8 ZNF2 RND3 CYRIA RSBN1L ZSWIM3 KLF4 CEP85L CXCL2 FBXL19 SEMA6A LENG9 TBC1D2 B4GALT6 FJX1 PPP4R2 NLRP12 SAP30L ANKRD33B MED1 TRAF1 TRIM35 ID2 CCDC87 RAPGEF2 STX11 SLC25A28 RBM18 DUSP14 MNDA DNAJB4 PSTPIP2 AMIGO1 PLK3 ZNF668 DAAM1 AP5S1 CD274 ERRFI1 ZNF248 USP53 DNAJC28 TRIM41 STK38L FIGNL1 GADD45B NFKBIE CENPU INHBA EMID1 PKIB BCL2L14 NT5C ACSL1 TRAF4 RAB11FIP5 IL16 ITGB8 IFNA1 RNF138 DUSP5 HRH1 TIFA CNNM4 PAQR4 CALCOCO2 NR4A1 PIK3R1 KCTD21 UCP3 DOK3 PIP5K1A GXYLT1 C11orf96 PSD ARHGAP39 LAMP2 KDM3B EHD1 CHST4 SLC2A6 SNN MRPL28 TRIM4 CCL5 DNAAF2 DENND4A CITED2 NFKBID ENTPD7 SESN3 PGM2 RELA ARSG VCAM1 IL10RB TIAM2 APPL2 CDK5R1 RIGI TBC1D10B ZNF782 FAS H2BC3 CLEC14A CEP19 KCTD10 MED11 ZC3H12A PWWP2B SLC35G1 TRIM36 MSL1 HBEGF JAG1 CEP85 ZNF182 IRF2BPL RIPK2 CSRNP2 MCL1 ZHX3 PTPN1 TNFAIP6 CYLD ZNF383 CEBPD ISG15 PCDH8 VNN2 PHF6 FAM222B ZNF501 TFAP4 SEMA4B TANK ALKBH2 SESN2 B4GAT1 IL23R STEAP4 TRAF6 IPMK NFKB1 BHLHE40 WTAP PRDM8 JDP2 CCDC137 ABL2 GIT1 PPP3CC GPR84 PDLIM5 B3GNT7 ECD HEY2 HMOX2 RYBP FBXW7 ANKRD22 PHLDA2 MIGA1 PLAU AK7 SOX4 TNFAIP3 PMAIP1 RND1 IRS2 BATF3 IL15 ARX FAM81A SNAI1 IFFO1 ELK1 NUPR1 PTGS2 GALNT7 DOK2 TFEC KMT5C IL23A CXCL8 SLC46A2 HIVEP2 S100PBP PDK4 RAB30 RSBN1 MGA PTGES IFIT2 CCNG2 GJA1 C3orf38 SAP30 ANXA1 RGS16 BAZ1A BMP2K DCAF17 EEIG2 TIPARP THAP9 ATF3 RHEBL1 EXD1 BCL6B TXNIP ZBTB1 PPA1 SLA ZNF662 DEUP1 BHLHE41 LPAR6 FAM217B RGS5 UBASH3B ARRDC3 COXFA4L3 RBM12B DORIP1 BLOC1S5 TBC1D12 CLIC2 CD40 GTF2H4 TMEM70 JPH1 CCL2 ABTB2 CD38 SOCS1 IFNB1 C1orf216 CD14 MSC TNIP1 TPMT PIM3 PRICKLE3 ZBTB10 P2RY13 ZBTB42 CYTH1 MLH3 TIRAP PFKFB3 SOWAHD LTA4H ZNF568 MB21D2 IFIT5 FILIP1L CFLAR KMO MIER1 ZUP1 SLC25A25 NXPE3 ZNF287 CLIC4 C16orf54 RGCC RAB43 HIP1R IER3 NPC1 EGLN2 GPR85 VEGFA TCHP MAMLD1 CXCL11 PAXIP1 TIGD2 IL12B MIDN TIGD7 HSPA1L MIDEAS ZNF318 LRCH1 PDP1 SLX4 EDNRB SLC4A7 TMEM47 EFNB2 KLHL27 PEX11A TRIM24 TBC1D2B PNP RUNDC1 BNIP5 RGS4 E2F2 ZNF250 CD80 SIRT4 DUSP16 ADM ZSWIM1 TMEM120B PLEK PPARG CASP8AP2 MAP3K5 IQCC CCL22 CYP27B1 POGK LARP1B TUBGCP5 BICRA ZNF319 SSH2 ZFTRAF1 CHAC1 DEDD2 ATF5 TRIP10 SERPINB7 RELB ZNF831 POLR1F KDM6B CDK12 SDC4 NRIP1 REL PHLDB3 PLK2 ALAS1 TIMP1 TNFAIP2 SOCS5 RFK GFPT2 FEM1C CSF3 ZFP14 ARL16 BCLAF1 ATP1B1 RNF19B PHF12 PELI1 NOCT TMEM51 LZTS2 BCR NFKBIB PDHX IL7R SMAD2 GDF15 ZNF48 NEURL3 CMTR2 ERF G0S2 WDR81 STAT5A LTA NFKBIL1 FBXL20 ZBTB48 ID3 ACAP2 SBSN SPRY2 CSF1 SRSF5 KLHL20 THAP11 SAMSN1 PABPC1 ZSCAN2 IL1RAP MIOS ZFP30 MAPKAPK2 N4BP1 HILPDA LAMB1 ARAP2 PHF20 KBTBD4 POMK P2RY1 C2orf69 TMEM250 ARRDC4 BSPRY CLP1 OTUD1 MAP3K14 TNFSF9 IL1A ZNF174 CCDC9B LYSMD2 PSMD10 DHRS7 TBC1D9 PHF23 INAFM2 SMYD4 PPIF PCK2 FAM78A TMEM267 ZBED4 ARID5A B3GLCT ZNF213 HSDL1 ZBTB7B MYO1C B3GNT2 CHD9 AP1S3 CHST14 MARCKS
